Paper: PMC7616788
Source: Rummagene, which extracts columns of genes from supplementary tables. Genes are given as human symbols even where the study used another organism, and not in the table's order.

Column: EMS199860.nxml-Table_1-Protein_RNA_gene
Genes (17): ADA2 ADAR ARF1 ATAD3A ATM ISG15 LSM11 PNPT1 RNASEH2A RNASEH2B RNASEH2C RNASET2 SAMHD1 STAT2 TLR7 TREX1 USP18
